Gene lists read by software from the paper's tables and supplementary files (Rummagene). Names were converted to human gene symbols, whatever the organism studied; row order is not kept.

Genes (1625): ZNF79, SMOC2, KCTD17, FAM171A1, RPL26L1, CERCAM, ORC2, GP9, QKI, KCTD21, RNF208, PPM1H, SLCO1B1, WDR7, COL22A1, SRSF11, PAQR6, PDLIM2, CCDC8, LRRC38, NFKBIE, SEC14L3, LRIG1, CDCP1, COL6A1, CNN3, PASD1, ANGPT4, SPATA31D3, GLIS1, RBM15B, INHBA, SIRT1, KLK13, ADARB1, KCTD13, ARX, CRK, HS3ST3A1, TMEM191B, PTPN1, GALNT10, OSGEP, SLC35C1, ANTXR1, POLR2J3, PRAG1, CHST7, TBC1D14, SYP, TYW1B, ADGRF5, URB1, WNK2, ACKR2, CAPRIN1, RET, PCDHA3, LIN28A, TCEAL1, ESPL1, DDA1, SLC7A14, BRD4, ACTL9, GPR34, STOX1, MBLAC2, ROCK1, TAP2, SIN3B, DRGX, ARHGAP32, DENND5B, RNF181, PDGFB, FAF2, CALM3, PIK3C2A, ANKRD20A1, LNPK, COL23A1, BAZ1B, SFSWAP, HOXA7, CASTOR2, PPARA, SACK1F, SLC4A11, RAB11B, PPP5C, UVSSA, TMEM132D, DISP2, LATS2, LYL1, RCOR3, GRPEL2, KLF14, AKIRIN2, CUX2, FSD1L, PER2, MEST, SLC4A4, VCPKMT, DDX42, HERC2, KIAA2012, CC2D1B, TRIM8, TBC1D8, LINGO3, PTPN9, TMEM255B, CENPP, CECR2, SLC75A1, SH3PXD2B, VIPR2, DNAJB13, APOBR, COL17A1, CPNE5, IFNLR1, PRSS33, NALCN, RTKN2, ADM2, PROB1, SLC38A5, TNN, TIPARP, URB2, RNF144A, ITPRIP, GSTO2, MRC2, SKOR2, ZFAT, BTBD17, SELENON, PTGFRN, NSG1, PDE12, HRH2, CCDC40, RPL4, PPP1R9B, CHMP4B, SLC5A2, PHKA2, SFMBT2, TCHH, TAOK1, MMRN2, CAMK2B, NRBP2, CANX, MNT, PA2G4, OTUD3, RIC8A, COG7, ALG12, INSIG2, USP20, LRRC3, TMEM198, MCCC2, FOXD3, ASPNAT, ZHX2, HLTF, NUP188, ASPSCR1, CENPB, SP2, ZNF521, WTIP, PSMD6, BMI1, CCDC185, RCHY1, CSPG5, BARHL1, SH3GL1, SNRPD2, TPRN, CRNN, NOTUM, SPATC1L, LCA5, TMEM41B, SRSF1, FASTKD2, FBXL16, SOWAHA, ZNF274, GOLGA6L9, SMO, MNMIP1, ZFR2, ZNF197, PIK3R4, LAMA5, ARHGEF18, CLDN14, SPTBN5, PNPLA7, APBA1, PDE8B, C13orf46, DUSP9, BIN1, MMP15, CYP11B2, RASSF3, CEP41, GH1, MUCL3, RBP3, TNFAIP3, UBE2Z, FANCC, RBM38, OR51E2, TEX22, GPR62, NOP2, CIC, SESN1, GTF3C5, VGF, PLSCR1, PRDM10, ATG16L2, CLIP3, GTF2E1, BUD13, DLX5, GALNT14, DUSP16, CDS2, TYMP, HOXC6, DNAAF2, SLC24A4, ZNF264, SLC10A5, UNCX, ADCY9, ADAMTS7, LAMC3, DNASE1, ASTN1, SEMA4B, PHF10, KLHL34, PPP1R14C, RPS15A, LHX5, ST6GAL2, EIF5B, DBNDD2, CIROZ, FASN, MRPL11, TTC38, GNA13, EPHA2, KIRREL1, ANO7, ATP10B, APMAP, HOXB6, CD99L2, CBFB, ZNF530, MSH5, RBPMS, NES, ACER1, MRM3, SHANK1, FBLIM1, MYH7, HCAR3, CUL3, PTPRE, WHAMM, ISM1, MYL12B, WNT3A, VIRMA, GSN, SPTBN2, SLC15A2, ZNF407, MCL1, SUPT5H, CCR1, RIPK4, SHOX2, E2F1, DAPK1, MT-ATP8, RUSC1, WAPL, ANKRD50, NIPA1, SDK2, AMOTL1, CDC42EP1, PDZD7, PCDHA10, HSPBP1, ZFP64, S100Z, EMILIN1, CX3CL1, CATSPERG, FHOD3, GEM, WDR53, FANCM, LHX6, MYL10, GATA3, KIF20A, KLHDC7B, SOCS1, PPP1R15B, KCNG1, TBX15, TMEM132E, SNX21, PAFAH2, FZD1, MXRA7, RBM17, KCNC3, ATP5IF1, SRSF7, USP21, LIF, COL13A1, PRICKLE2, FBXO2, APOL6, SHROOM1, NPC1L1, WSCD2, PPP3CC, GREB1, E2F7, CST3, RAB22A, GABRG3, ADGRA2, TNFRSF21, CCDC83, ATPAF2, CPD, SLF2, UBE3B, GPATCH2L, GRIN3B, STARD13, MYSM1, SLC6A17, PTGES, TMEM170B, ZSCAN10, TBC1D32, NIPAL3, FAM43B, CYP27B1, SALL2, APLP2, MAPKBP1, OXTR, PSMD11, LRR1, SPINT1, UBXN6, SLC12A7, IKZF4, TATDN1, FOXN1, LRRC14, RGS3, ZMYM6, CCDC3, PTGER2, ZBTB7B, C12orf56, NECTIN4, GATM, SIPA1, TTYH1, HCN4, RASD1, COBLL1, ZFYVE28, TBX1, LLGL1, NPAS3, NRK, DDRGK1, BAG1, TAOK2, TPGS2, PEX10, C1QTNF2, NCBP1, TTLL1, FAM124A, KCNF1, SPNS2, SBNO1, UBR2, ITGB5, BRAP, CIAPIN1, BARX2, CARMIL2, S1PR1, IFFO2, ATP8B3, ATP10D, RER1, CDKN1B, ZNF597, HES4, PLEKHG4, POFUT2, HSPA1A, SRGAP3, CHPF, DUSP15, BCS1L, SSH3, MAN1C1, SNX19, IDI1, KMT5A, ZNF362, PTPRF, PER1, VGLL2, ANO1, NFYC, JAKMIP1, SPRED2, NDRG1, PRKCH, SLC5A4, ZSWIM4, PHB2, PIP4K2B, FBXL12, HOXC9, NR2F2, GNAT1, GBE1, OLFM2, TGFBR2, GAS2, SLX4, ADRA2B, DKK1, CERKL, KRT80, MSX1, POLR2A, DMWD, PAGE1, MIOX, HOXD9, SOBP, PTK7, CCL5, COMMD5, TXNRD3, FMR1, ABCA2, NPHP1, YTHDC2, LHX8, SYNGR3, IL13RA1, CRTAP, USP31, GPR45, RPS6, TCF15, ARMH4, TOP2A, MTLN, DNAJB14, GNB5, SIX2, CACNG3, FOXE1, KIF22, MSI1, SMARCAD1, SCIMP, C6orf89, SPTBN4, CAVIN1, RALB, PPFIA4, KANSL2, TMEM38A, CCDC85B, TSPOAP1, RALGPS1, ATP1A1, CHRNB2, SV2A, NDUFV1, MDH1B, SPAG9, STAMBPL1, RIMBP2, PARD3, TRPC5, TUBGCP2, HDAC8, CASKIN2, FAAP100, MATR3, PDXP, SCAMP4, TCP11, RIOX2, EBF3, TRPC3, TLE3, ZNF184, EGFR, AMFR, DEFB124, SGSM2, TUB, PRXL2A, M6PR, LHX1, SYN3, ZNF804B, DDX53, NEURL1B, TARBP2, BMP2, EIF3CL, RNF169, CCZ1B, EFCC1, C2CD2, SP9, CFP, CCN2, HIC2, TBC1D1, SHTN1, MAML1, HOXA9, CASKIN1, ULK1, CDC42EP5, TIGD5, CFAP58, MBD5, BCL2, ADRM1, EIF6, MANEAL, CDH6, SESN2, ZBTB46, AGPAT3, ADAMTSL1, TRPV6, EPB41, RAD54L2, ZNF526, CD58, PES1, CD72, CAMKK2, ZNF512B, CABP1, GAB1, SLC20A1, SLC44A2, CAND1, IRX5, FAM151A, RHOF, LMAN2, HERC5, CASP14, PPL, CPEB1, MOV10L1, SAFB, SACK1G, TMEM47, ZNF736, BBS2, DRC11L, LIMK1, NLRP8, UBQLN2, PTPRS, MGRN1, RAB39B, AMIGO3, ARID3A, SAMM50, SEMA3B, KCNK3, NEUROG2, BARHL2, UBIAD1, ARHGEF17, LIMS2, LOXHD1, TOX2, PLXNC1, CNGA3, SLC37A1, MAPK3, TMEM51, CRMP1, CER1, SLC45A1, RNF115, TPGS1, LZTS2, ABCG8, DCBLD1, MTERF4, USP45, IGF1R, NTN3, RPS21, CEACAM3, SOX17, YY1, DCAF12L1, TBX2, RAC3, REEP3, PAX5, SOWAHB, SLC8B1, CCND1, CAPN9, EGLN2, CATSPERB, KLHL30, MMP13, HNRNPLL, CELSR3, CCDC18, FPGT-TNNI3K, PCGF3, THRAP3, ATP4A, DRAP1, PCDH8, ATG7, OSBPL6, MAPK4, NEURL1, TRIM24, EPN2, KDM6B, MEGF9, INKA1, EPHA10, HOXD3, MAST3, DYNC2H1, ANKRD53, PKD1L3, PURG, PCDHGA12, RBM42, ZKSCAN5, NAGS, LRATD2, HFM1, TMEM121B, EPHX3, TULP1, SH2D3C, ZNF316, DUSP19, TERF2, LRP6, PKD1L2, ANO8, NPTX2, RBM46, KPNB1, POLR3G, CEBPB, PLPP2, RWDD1, RFXANK, HES1, MAP3K21, NUCKS1, CNTNAP3B, B4GALNT1, DCPS, TACR2, MYO7A, CEP131, GSDMD, SPDYC, KLHL40, P3H4, YJU2, THRA, MGME1, BASP1, LETM1, FCHSD1, RALGAPA2, EFR3B, UBP1, RIOX1, WNT3, TRIB2, OTUD7B, TSPYL4, NID1, PIGV, RAPGEF4, ARHGEF7, CCNB3, ZNF585B, C2orf72, TRIM17, NR1I2, TECTA, ZNF324B, KBTBD7, EMILIN3, CXCR1, SLC1A5, RMDN3, EPB41L2, WDR27, CPSF1, SH3BP5L, PCBP1, SARDH, ZNF334, GJC1, ATRIP, TMPRSS9, TMEM86B, SHC2, NDUFB9, FGF4, ARHGAP39, HSPA12B, NCAPH, CARHSP1, LASP1, NDST1, KCND2, EIF3C, ZNF75D, TCEA3, LRRC8A, MT-CO3, RPLP2, MAU2, RICTOR, CROCC2, GPR37L1, RSPH9, EXD3, CACNA1E, ACTN4, MAP3K9, KIF19, IRF2BP2, LGR5, NKAIN2, CACNB3, TMPRSS13, BFSP1, KIZ, APPL2, PARP8, PANK2, BLCAP, SIX3, GLI2, ZBED1, PTPRT, MIB1, SETD1B, NPR1, PLK5, ACADVL, ZNF213, IRAK2, PNMA1, ZBTB42, EPB41L5, KCNV1, RUFY3, METTL24, RSPH6A, SCML4, RASGRF1, CCDC27, PI4KB, SPCS1, MEGF6, TP53INP1, ZNF217, CCDC148, TBC1D22B, ERLIN1, PLAT, ADAMTS1, CPA1, NR5A1, OBSL1, PHLPP2, TXLNA, PLAU, PYGB, PRR33, MRPS27, KIAA0319L, C14orf93, RAP1B, PREX1, SUPT20H, RSRC1, GPR27, PPP1R12C, AIF1, MYO15A, MAPK13, STOM, HAS3, TBXT, SLF1, IGFBP4, TMEM8B, DNER, PLCD3, FBXO42, PRPF38B, ZNF592, LBX1, HIPK2, NPPC, CPEB2, TRIM9, TCEAL9, NYNRIN, MESP2, KCNN3, CACFD1, SAE1, FADS2, ROBO3, STX4, USP10, MAN2A1, ATP11A, BTBD1, RANGAP1, ZNF445, OLIG2, TRMT2A, RELB, PDE8A, ATP13A2, AGRN, LRIT1, ZNF830, SUSD3, BCAM, MEIS3, DENND1C, SHB, FNDC9, EBI3, AGMAT, RGPD4, CACNG4, BTN2A2, CACTIN, TRPM5, CHD4, ZBP1, ARFIP2, ARRB1, FAM193A, CFAP77, PRR23C, IPO11, IER5L, GATAD2A, PRKAB1, RPS5, RSPO4, ASIC2, FAM89A, ANGPTL7, SLC16A10, CACNG1, DMRT3, ORAI1, SPTA1, HTRA3, MAGOHB, COPG1, CHLSN, ID4, C5AR2, GNA12, UTP15, BICC1, DLGAP3, CSNK1A1L, PLPPR4, LSM14B, ARID4B, SMTNL2, HTATSF1, DBT, ITSN2, SOX18, SLC6A4, NPC1, SACK1H, ABCA3, CCDC87, ARLN, TBX3, AKNA, CITED4, RFX5, NIFK, MCM10, WEE1, LARP4, ASIP, TMEM179, MATK, DMBX1, IGLON5, KDF1, HNRNPF, NELFB, ZSCAN18, KCTD20, BICRA, CDK4, SLC6A16, ARHGEF19, SIPA1L3, TRABD2B, ZNF792, PPP4R1, PTCH2, PLEKHG1, SKIL, ZDHHC14, C5orf24, ARPC5L, SIM2, KCNQ1, COTL1, GDPGP1, DZIP1L, FOXD4L6, IFT140, OLIG1, GFRA3, CR2, ATP8A2, RNASEH1, ZNF629, CLEC17A, DIDO1, CTIF, CCDC166, FUT4, DIS3L2, ZNRF1, HACE1, EN2, CAMKK1, IGFALS, GNPTG, RSPH3, GPSM2, ADAMTS2, ATOH1, ZHX3, FAM177B, UBE2D2, C4orf50, ANKRD18A, CCDC138, RNF122, UBXN7, ZSWIM3, COL5A3, DSP, FMNL2, CYP1A2, KCTD15, MAGI2, KCNB2, STK35, CAMSAP1, MAP3K2, CLIC6, KRT37, CHML, MAST1, PALD1, HIVEP3, EPHX2, NEURL4, SHC3, SYN2, DVL1, GJD2, ELF4, HYDIN, E4F1, PLXNA1, SENP3, RHBDL3, ASIC4, CCDC157, BMP2K, CCNA2, SOCS3, ACER2, MEX3A, SLC25A2, FGF9, ANKRD33B, SMC1A, FUNDC2, NAIP, BAHD1, ARIH2, KDM4C, RXRA, SERTAD2, TBC1D30, ZNF518B, ZNF283, PROX2, SLC33A1, FERD3L, RRP1B, ATP2B2, ACKR3, CHSY1, SLC47A1, PDPN, BATF2, FRAT1, NR5A2, BICDL2, NFIC, SDC3, GLIPR1L2, ASCL1, PTCD1, CDK5RAP2, CISD2, UAP1L1, BAG4, CCDC184, BCOR, CIMAP1B, NUBP1, SCNN1D, FRMD5, ANHX, TRIB3, MEX3C, MECP2, MMP17, GNPTAB, NAB1, TMSB10, TRPV2, CDR2L, PCDH17, GTPBP6, COL20A1, LAIR1, PPP1R3G, LSM11, XPR1, FBLN2, NBL1, BCAT2, SLC39A14, DNAL4, LRRC10B, ZNF296, TRNP1, GBP1, CYP26B1, NANOG, RDH14, CLDN5, PKD1, PRRX2, MYLK3, WNT1, TMEM245, RNF145, PRMT5, ZNF583, LCK, CA7, SNTB1, ZNF48, NEK8, ARAP2, ASCL2, INVS, UBQLN1, CLN6, TBC1D4, DPYSL2, CLDN7, RAB42, CRY2, ARRDC2, BORCS5, PTPRZ1, PTCD3, ENTPD4, AVPR1B, HMBS, PNMA8B, LY6K, HOXA10, EOMES, RGL1, EYA1, PDXK, FZD10, GABBR2, HOXA13, TRIO, SRSF12, HIRA, SRPK3, TMEM178A, GNAO1, CXorf38, GINS2, CNMD, DNAAF19, CD99, BAIAP3, LONP1, WDPCP, TMTC2, KIN, PCDHA6, PSMD2, RNF38, GNG5, DEUP1, KCNH2, NID2, CABIN1, PLD1, TLR5, WWOX, KCNN1, KCNE5, ZNF703, TLR9, NCAN, FBXL22, CMIP, INTS5, NR1D1, ZCCHC3, MTA2, NT5C, DIRAS2, PHRF1, NCF4, MFSD6, WDR36, CCDC60, GABRD, LRRC75A, MAEA, GRK6, ALPK3, FAM163A, MID1IP1, MAP3K5, EPHB2, B4GALT4, FBXO25, DYRK2, SLC7A5, NEFH, TUBB2A, LRRC41, IL17A, ARVCF, DBNDD1, DCLK3, ANXA13, CEP295NL, NEUROD2, SLC7A3, SMPD1, ZNF689, TGFB2, DUSP8, ATXN2L, MAFB, TBX18, KLF16, SNCAIP, FAM43A, XIRP1, CLTB, MYCN, ANKRD63, CEP170B, AGK, PLXNB3, KRT3, RNF123, ISL1, RAP2B, RNF225, DUSP22, HS3ST1, ABCA4, ZNF865, PVR, TIMELESS, TSHZ1, SPMIP6, SOCS7, CES2, TAF4, ISL2, CSRNP3, TSPAN11, MIXL1, GTF2H5, MCM3AP, ORC6, AKIRIN1, HEXIM1, GPT2, CAB39, NAA50, PCDHB13, LNX1, LINS1, RUNX3, ATP10A, SHH, BHLHA9, TXNDC8, NEK1, FGF1, DKK2, MYH7B, AMACR, DOCK9, RPE65, TIAM1, DENND2A, PLXNA3, ADAM23, HOXD4, USP34, NLRP6, CACNA1S, CWC15, DEGS1, LTV1, RAB3B, PSEN2, APCDD1L, CHD5, MPP7, PHLPP1, SCNN1A, UTP4, FLCN, SPATA31C2, CDC42BPG, PHF14, MMP24, MTA3, SREBF2, LRRC2, SF1, IGDCC4, SPSB1, SHROOM2, MICA, TUBGCP6, COL2A1, HPDL, JPH1, FAHD1, LGR4, NKX2-8, EVA1B, ALDOA, ATP2A3, S1PR5, RASAL3, THAP11, WFIKKN1, AZU1, CLEC11A, CABLES1, CSF1, RRN3, TBKBP1, RTN4RL1, ACOT1, ZNF236, PRKACB, VPS39, C10orf120, RBFOX3, LRPAP1, OTULINL, ZNF581, FKBP1C, AKT1S1, LZIC, SFRP1, TIPE1, FGF10, EFTUD2, TMEM145, C9orf50, WEE2, FNIP2, PABPN1, VASN, FOXF1, SLITRK4, KLHL31, PDE4A, EARS2, NCAM1, LMTK1, JCHAIN, PAIP2, ZSWIM6, RPP25, NAALADL2, FSCN1, SMAD1, KANK3, TMEM106B, CCDC6, BTN2A1, CCND2, ILF3, SEPHS2, GRM5, PLD6, ASGR2, GSTO1, PLPPR3, CRB2, SAMD1, ACOT7, TMEM233, TRAK2, C12orf76, ARF4, PODXL2, SLC25A27, DDX3Y, KRT8, SVOP, APBB2, JADE3, KCNQ2, FADS6, NAP1L2, MBTPS1, CACNA1I, FOXD1, SYDE2, IRS1, DRC7, LCT, KHDRBS2, SH3BP4, ZDHHC9, KCNJ3, GRWD1, UNC93A, HMGB1, NCAPD3, GZF1, PMM2, SPATA3, HSPG2, HACL2, POMC, C8orf58, HOXB2, CHPF2, RPL6, ZNF70, ZNF12, KLC4, PTGDR, PGLS, SIX4, CEP57, C20orf144, TTC28, PRPSAP1, CFAP298, LAMB2, KDM5B, ZNF263, CAND2, KIAA0232, MON1B, CTNNA2, CCDC71L, CREG1, TTLL11, ASB2, IRX2, GIPC2, TJP1, TGFB1, XIAP, WNT5A, CYB5A, TCFL5, PKMYT1, VPS28, GPR26, GEN1, SLC8A2, PCDHGC5, LRRC26, MUC17, FAM91A1, CCDC149, FGD1, DNAJC6, BAHCC1, VAT1L, IGSF3, NTSR2, PIRT, RPL28, CYB5D2, SIPA1L2, MAGEF1, PPRC1, CDC40, TCP11L1, MPRIP, HES3, SNX9, IGBP1, FGF19, C2CD4A, SOX3, TASOR, ARAP3, POLR1A, HSPA1B, FICD, SLC27A5, EGR4, PTK2, RRM1, PARP16, PDILT, FLRT2, TRIM71, INPP5A, GSDMA, PIAS4, CCDC102A, ZNF565, MYO9B, IL4I1, EPHA8, IER5, PSD3, PRMT8, NME9, EIF2B4, SKOR1, FKBP5, ZSCAN12, CCR7, CEP152, BNC1, SNRNP35, KLF1, ITPKA, SEMA7A, HECTD4, NKX1-1, FAM20A, DHRS13, RBMX, ARL3, CASP8AP2, SDR42E1, TAF5L, SCARF2, NARF, TRIM28, GRIA1, TIPIN, CCSER1, SPOUT1, NRL, COPS7B, SRCAP, TTLL7, RPRD2, EVI5L, GAA, TLX3, NLRP5, CCDC24, GLP1R, FEZ1, FYCO1, PTPN2, INSM1, MN1, HOXC10, PSMC1, MBOAT7, ILDR1, CCT6B, GAS2L2, BACE2, PPP2R5A, PRPF38A, IRAK1, ANKHD1, HABP4, ERMARD, PAX3, TRIM65, SPINDOC, SCAF1, CCL26, ADAM8, RNF40, PRDM6, KLHL32, ALKBH5, COL6A2, PPP2R1A, ID3, TRIM67, RHOBTB1, AZI2, ATAT1, HMX1, SIX1, NEMP1, MLLT3, REPIN1, PPIP5K2, PODN, PLB1, SLC28A1, CFAP184, BCL2L2, CLEC4E, AP5Z1, ZNF107, POLL, RAD51D, GPN2, SCD5, EPHX1, HCRT, HAP1, BCR, RGPD3
Column: 41408_2025_1362_MOESM2_ESM.xlsx-mRNA_in_cel-line-Gene

Paper: PMC12533198
